Paper: PMC8421539
Source: Rummagene, which extracts columns of genes from supplementary tables. Genes are given as human symbols even where the study used another organism, and not in the table's order.

Column: DataSheet_2.xlsx-Acute_vs_Health-gene_symbol
Caption: and healthy donors through DEG analysis. The combined DEG list is shown in the **Supplementary Data**  Click here for additional data file
Genes (606): ABCG4, ABLIM3, ACCSL, ACOD1, ACOXL, ADAMTS10, ADAMTS2, ADAMTS20, ADAMTS5, ADGRD1, ADGRE3, ADORA1, AGMO, AHSP, AIPL1, AKR1B10, ALAS2, ALDH1A1, ALX4, AMIGO1, ANGPTL5, ANLN, ANO2, ANXA3, APOB, ARFGEF3, ARGFX, ARHGAP28, ARL4D, ARL5B, ARSI, ASB18, ASPM, ASS1, ASTN1, ATCAY, ATF3, AURKB, AVP, B3GALT5, B3GNT3, BBS10, BEGAIN, BHLHA15, BIRC5, BIRC7, BMP4, BTG2, BUB1, BUB1B, C10orf71, C1QB, C1QC, C20orf202, C3, C4orf54, CA1, CACHD1, CACNA1S, CACNA2D3, CASS4, CATSPERD, CAV1, CAV2, CCDC184, CCL20, CCL25, CCL3, CCL4, CCL7, CCNA2, CCNB2, CCRL2, CD177, CD200R1, CD209, CD248, CD5L, CD83, CDC20, CDC25A, CDC25C, CDC45, CDC6, CDCA2, CDCA5, CDH12, CDH22, CDK1, CDKN3, CDT1, CEACAM8, CENPA, CEP55, CFAP74, CHRM2, CHST3, CHST8, CKAP2L, CLEC2L, CLSPN, CLU, CMA1, CMTM5, CNGA3, CNN1, CNTN1, CNTN5, CNTNAP3B, CNTNAP5, COL14A1, COL2A1, COL3A1, COL5A3, CPE, CPXM2, CREB3L1, CREM, CRIP2, CRISP3, CROCC2, CRTAC1, CTH, CTSE, CXCL13, CXCR4, CYP19A1, CYP27C1, CYP4F2, CYSLTR2, DAAM2, DCC, DCHS1, DCLK1, DCX, DDC, DEFA3, DEFA4, DEPDC1, DEPDC1B, DEPP1, DERL3, DGKI, DIAPH3, DKK1, DLGAP5, DMC1, DNMT3L, DPEP1, DSC1, DTL, DYNLT5, E2F1, E2F7, E2F8, EDAR, EDNRB, EGF, EGFR, ELANE, ELOVL4, EPB42, EPPK1, ERN2, ERRFI1, ESCO2, ESPL1, EXO1, EXOC3L4, EYA1, EYA4, FABP4, FAM135B, FAM20A, FASLG, FAXC, FBXL7, FBXO16, FBXO30, FBXO43, FCN3, FCRL4, FEM1C, FILIP1L, FLNC, FN1, FOSB, FOXJ1, FOXM1, FRMPD2, FST, GABRB2, GABRE, GABRR1, GAD2, GAL3ST4, GALNT14, GALNT5, GALR1, GATA1, GCKR, GFRA1, GHRHR, GIMAP8, GINS2, GJA4, GJB2, GLDC, GLDN, GMPR, GPC6, GPR132, GPR174, GPR18, GPR20, GPR26, GPR68, GPR78, GPRC5D, GRAP, GRB14, GRIA2, GRIN2A, GSTM5, GTSE1, GYG2, GYPA, GYPB, H1-5, H1-6, H2AC12, H2AC14, H2BC11, H2BC14, H2BC17, H3C12, H3C2, H3C3, H3C8, HBA1, HBA2, HBB, HBD, HBG1, HBG2, HBM, HBQ1, HCAR2, HCAR3, HCN4, HEPACAM2, HES1, HIF3A, HJURP, HKDC1, HLA-DQA2, HLA-DQB2, HMGA2, HMMR, HTR6, IFI27, IFIT1B, IFITM10, IGF1, IGL, IL18RAP, IL1A, IL1B, IL1R2, IL22, IL23A, IL23R, IL9R, INAVA, INHBB, INO80B, IQGAP3, IRF6, ITGA2B, ITGA8, ITGB3, JCAD, JCHAIN, KCNA5, KCNH5, KCNK9, KCNN3, KCNQ2, KCNT2, KIF14, KIF18B, KIF20A, KIF2C, KIF4A, KIF4B, KIFC1, KL, KLC3, KLF1, KLHDC8A, KLRC4, KLRK1, KNDC1, LCN2, LEKR1, LIPH, LOC102724971, LPAR1, LRP2, LRRC15, LRRC4C, LRRC74B, LRRN3, LRRTM4, LRTM2, LTF, LYPD3, MAOB, MAPK15, MBLAC2, MCM10, MELK, MET, MFSD2B, MIXL1, MKI67, MLNR, MLPH, MMP1, MMP2, MMP8, MND1, MPZL3, MT1G, MUC22, MUC5AC, MXRA8, MYBL2, MYBPHL, MYH4, MYH6, MYL4, MYL9, MYLK2, MYO16, MZB1, NCAPG, NEK2, NES, NHS, NKAIN1, NKAIN2, NOG, NOVA1, NOX4, NPIPA9, NR4A2, NR4A3, NRARP, NRCAM, NTRK3, ODF1, OLAH, OLFM1, OLFM4, OLR1, ONECUT3, OPRK1, OR10A2, OR10K2, OR2AE1, OR2B11, OR2B6, OR2M3, OR2W3, OR6K3, ORC1, OSBP2, OTOF, OTOGL, PALMD, PBK, PCDH10, PCDH17, PCDHB1, PCDHB13, PCDHB14, PCLAF, PCOLCE2, PCSK2, PCYT1B, PDE1C, PDZRN4, PF4V1, PGLYRP1, PHEX, PI3, PIEZO2, PIMREG, PIR, PITX1, PKLR, PKMYT1, PLA2G2F, PLA2G4F, PLA2G5, PLA2G7, PLG, PLK1, PLK2, PLOD2, PLPPR4, PLXNB3, PMP22, PPARG, PPFIA4, PPIAL4C, PPP1R17, PRELP, PRLHR, PRR15, PRR35, PRRT1, PRSS21, PRSS35, PRSS55, PRTN3, PSG1, PTCHD1, PTGDR2, PTGER4, PTGR1, PTX4, PYCR1, PYGO1, RAB3IL1, RAD51, RAD54L, RADIL, RAMACL, RAP1GAP, RBKS, RBP4, RETN, RFPL4A, RHAG, RIPK4, RNASE1, RNASE2, RNASE3, RND1, RNF17, RNF182, RNF224, ROBO2, RORC, RP1, RRM2, RTN1, RUMY3, RUNDC3A, RUNX1T1, S100A12, SACK1A, SAMD14, SCN10A, SCUBE1, SCYGR4, SDC1, SEC14L4, SELENBP1, SELP, SEMA4C, SEMA6D, SERF1A, SERPINA10, SEZ6L, SFRP2, SHANK3, SHCBP1, SHISA2, SHISA3, SHISA7, SHOX, SIGLEC11, SIK1, SKA1, SKA3, SLC16A14, SLC17A7, SLC18A1, SLC19A2, SLC2A4, SLC35D3, SLC35F3, SLC47A1, SLC4A1, SLC4A10, SLC4A5, SLC6A19, SLC6A5, SLC6A8, SLC6A9, SLC8A2, SLCO4A1, SMCO2, SMIM1, SORCS3, SOX8, SPARC, SPC24, SPC25, SPDEF, SPDYA, SPDYC, SPIC, SPP1, SPSB4, SPTA1, SPTB, SRRM3, SRSF12, STK32A, SYCP2L, SYN2, SYTL5, TAGAP, TARM1, TBXT, TDRD5, TDRD6, TGFB1I1, TGFBR1, THSD4, TICRR, TIFAB, TIMP4, TIPE3, TJP1, TK1, TMC7, TMEM233, TMEM272, TMEM74, TMPRSS11B, TMT1B, TNF, TNFAIP3, TNFAIP6, TNFRSF17, TNNI1, TNNI3, TNNT1, TOP2A, TPX2, TRDN, TREML1, TRH, TRIM29, TRIM55, TRIM58, TRIM75, TRIP13, TROAP, TRPC1, TRPM6, TSPAN12, TSPO2, TTK, TTLL6, TTLL7, TXNDC5, TYMS, UBE2C, UCHL1, UHRF1, USH1G, UTS2R, VSX1, WDR5B, WFDC1, WNT9A, XIRP2, XK, XKR4, ZBTB46, ZBTB8B, ZFHX4, ZNF10, ZNF14, ZNF165, ZNF239, ZNF284, ZNF304, ZNF331, ZNF385B, ZNF419, ZNF540, ZNF543, ZNF547, ZNF563, ZNF571, ZNF600, ZNF607, ZNF835, ZP2

Column: DataSheet_2.xlsx-Convalescent_vs_Health-gene_symbol
Caption: and healthy donors through DEG analysis. The combined DEG list is shown in the **Supplementary Data**  Click here for additional data file
Genes (8): AMFR, C1D, EXPH5, FST, GSTM3, POU5F1B, SLC25A4, SPIN3

Column: DataSheet_2.xlsx-Convalescent_vs_Acute-gene_symbol
Caption: and healthy donors through DEG analysis. The combined DEG list is shown in the **Supplementary Data**  Click here for additional data file
Genes (434): ABCB9, ABCC6, ACOT7, ACOXL, ADAMTS5, ADGRD1, ADGRE3, ADM, ADRA2A, AEBP1, AIFM3, AKAP19, ALDH1A1, AMFR, ANK1, ANKRD13B, ANKRD33B, ANKRD9, ANLN, ARG2, ARHGAP42, ARHGEF10L, ARHGEF12, ASB13, ASF1B, ASPM, AURKA, AURKB, B4GALT2, BBS10, BHLHA15, BHLHE41, BIRC5, BMAL2, BMP6, BRCA2, BUB1, BUB1B, C1D, C1QB, C1QC, C3, CABLES1, CACNA2D3, CARM1, CAV1, CCNA2, CCNB1, CCNB2, CCNE1, CCNE2, CCNF, CD209, CD38, CD8A, CDC20, CDC25A, CDC25C, CDC45, CDC6, CDCA2, CDCA3, CDCA5, CDCA7, CDCA8, CDCP1, CDK1, CDK11A, CDKN2A, CDKN3, CDT1, CELSR1, CENPA, CENPE, CENPF, CENPM, CENPN, CENPO, CENPP, CENPU, CEP55, CETP, CHAC2, CHAF1B, CHEK1, CHI3L2, CHPF, CIROZ, CKAP2L, CLDN5, CLSPN, CLU, CNKSR1, CPNE5, CRAT, CRIP2, CROCC2, CTNNAL1, CTTN, CYSLTR2, DCAF12, DENND5B, DEPDC1, DEPDC1B, DERL3, DHFR, DHRS9, DIAPH3, DLEU7, DLGAP5, DNA2, DNAJC25, DNM1, DNM3, DOCK1, DSCC1, DTL, DYNC2I2, E2F1, E2F7, E2F8, ECM1, EGFL7, ELL2, ELOVL7, EPDR1, EPS8, ESAM, ESCO2, EXO1, EXPH5, F2R, FA2H, FAAH, FAAH2, FAM111B, FAM135A, FAM20A, FANCG, FBXO5, FEN1, FHL2, FKBP11, FOXM1, GABRR2, GALNT14, GATA1, GFI1B, GGH, GIMAP8, GINS1, GINS2, GINS3, GLDC, GMNN, GMPR, GNG11, GP1BA, GP6, GPC1, GSTM3, GTSE1, GYPC, GZMH, H1-5, H2AC11, H2AC13, H2AC14, H2AC6, H2BC11, H2BC4, H2BC8, H2BC9, HELLS, HID1, HJURP, HMGA1, HMGB3, HMMR, HPDL, HROB, HSP90B1, IFI27, IFI27L1, IFITM3, IGLL5, IL12A, INO80B, ISM1, ITGA2B, ITGA7, ITIH1, ITM2C, JCHAIN, JSRP1, KBTBD11, KCNN3, KIF11, KIF14, KIF15, KIF18B, KIF20A, KIF23, KIF2C, KIF4A, KIFC1, KIR2DL4, KLF1, KLHL14, KNDC1, KNL1, KNTC1, LAG3, LAMA5, LAMC1, LANCL3, LEKR1, LMAN1, LPAR1, LYNX1, LYPD2, MAD2L1, MANF, MAOB, MAP1A, MAP1LC3A, MAPK11, MCM10, MCM2, MCM4, MCM6, MELK, MET, MFSD2B, MGLL, MKI67, MMP25, MMRN1, MPZL2, MRPL54, MSC, MT1E, MT1F, MT1X, MT2A, MTFR2, MTURN, MTUS1, MYBL2, MYL6B, MYLK, MZB1, NCAPG, NCAPG2, NCAPH, NCKAP1, NDC80, NEK2, NEURL1, NFIX, NHS, NMRK1, NRGN, NT5DC2, NT5M, NUDT11, NUF2, OASL, ORC1, OSBP2, P2RX5, PALD1, PALM2AKAP2, PARD3, PARPBP, PBK, PCLAF, PCNA, PCSK6, PCYT1B, PDE2A, PDE5A, PDLIM1, PEAR1, PGBD1, PHKA1, PIF1, PKHD1L1, PKMYT1, PLA2G7, PLK1, PLK4, PLXNB3, POGLUT2, POLE2, POLQ, POU2AF1, POU5F1B, PPARGC1B, PPDPF, PPFIA4, PPIAP40, PRKAR1B, PRLR, PRTFDC1, PSAT1, PTCRA, PTGDR2, PTGR1, PTTG1, PYCR1, RAB30, RAD51, RAD54L, RAD9B, REC8, RECQL4, REXO5, RHOBTB1, RIPOR3, RMI2, RNASE1, RNASE2, RPL39L, RRM2, RTN1, S100Z, SDC1, SDF2L1, SEC11C, SELP, SEPTIN4, SERPINE2, SEZ6L, SGO1, SH3RF1, SH3TC2, SHCBP1, SKA1, SKA3, SLAMF7, SLC16A13, SLC16A14, SLC17A9, SLC25A10, SLC25A4, SLC27A2, SLC2A5, SLC38A5, SLC6A8, SLC6A9, SLCO4A1, SLFN14, SMIM5, SMOX, SMTN, SNCA, SNED1, SOX8, SPAG5, SPATA20, SPATS2, SPC24, SPC25, SPHK1, SPIN3, SPRED1, SPRY2, SPRY3, SPTB, STAP1, STIL, STMN1, STRIP2, SYT17, TBXA2R, TCF19, TEDC2, TFPI, THBD, TIFAB, TK1, TMCC2, TMEM119, TMEM158, TMOD1, TMT1B, TNFRSF13B, TNFRSF17, TNFRSF8, TOP2A, TOX2, TP73, TPPP3, TPST1, TPX2, TRIB1, TRIM58, TRIP13, TRMT6, TROAP, TTC24, TTC7B, TTK, TTLL7, TUBA1C, TUBB1, TUBG1, TXNDC5, TYMS, UAP1, UBE2C, UBE2T, UCHL1, UHRF1, USP18, WASF1, WFS1, WLS, WNT11, XK, ZBTB32, ZBTB46, ZBTB6, ZBTB7C, ZC2HC1A, ZDHHC1, ZG16B, ZNF215, ZNF555, ZNF711, ZP1, ZSWIM1, ZWINT
